Paper: PMC12307674
Gene lists read by software from the paper's tables and supplementary files (Rummagene). Names were converted to human gene symbols, whatever the organism studied; row order is not kept.

Column: main.nxml-Table_2-Variables
Genes (6): U2AF1, DNMT3A, HR, GATA2, NRAS, TP53

Column: mmc1.pdf-0-ABL1
Genes (12): STAG2, JAK1, SF3B1, BCORL1, GATA1, EP300, TP53, KMT2D, PIGA, ROBO1, NPM1, KIT

Column: mmc1.pdf-0-AKNRD26
Genes (12): BRAF, CSF3R, ROBO2, GATA2, ETNK1, U2AF1, JAK2, PPM1D, MPL, STAT3, SH2B3, NRAS

Column: mmc1.pdf-0-ASXL1
Genes (12): U2AF2, CALR, SMC1A, JAK3, CSMD1, RUNX1, ETV6, PRPF8, NSD2, SUZ12, MYC, GNAS

Column: mmc1.pdf-0-ASXL2
Genes (12): SMC3, TERT, KRAS, WT1, PARN, EZH1, NF1, CUX1, SETBP1, PTEN, CBL, IDH1

Column: mmc1.pdf-0-ATM
Genes (11): IDH2, ZBTB33, PDGFRA, KMT2A, SETD2, SRP72, NFE2, CEBPA, DDX41, PTPN11, EZH2

Column: mmc1.pdf-0-BCOR
Genes (12): PHF6, SRSF2, KMT2C, SF3A1, ZRSR2, RAD21, DNMT3A, NOTCH1, TET2, IKZF1, FLT3, CREBBP
